Source: Rummagene, which extracts columns of genes from supplementary tables. Genes are given as human symbols even where the study used another organism, and not in the table's order.

Genes (616): IDUA NSMF SPTB ABCB11 COL3A1 MVK MMUT ABCA4 GUCY2D NPC1L1 POMT1 CABIN1 MAN2B1 TFR2 HSPB8 ENG MEFV PASK CELSR1 ANKRD1 STOX1 GP6 NPHS1 TNFRSF13B MFN2 CEP290 WNT10A HAMP PDYN GJB2 MGLL ATP2A3 CD207 WFS1 OXCT1 ALDOB SREBF1 TPH1 HGF MC4R GCDH GLDC COCH CALR SCNN1G SOBP SLC10A2 WDR36 PDE11A RB1 CSRP3 HSPB3 DCLRE1C ELANE PKD1 NLRP7 KRT8 PEX2 GALT EPHA2 TCAP DHCR7 CHRND ADAMTSL4 KCNE1 KLF10 TGFBR3 ITGA2B ACY1 FKTN MCEE GALC NEBL COL4A3 CHAT AGT SPG7 PDE6B BCS1L MYH6 MYO7A SLC3A1 AGK WDR11 ECI1 GUSB MPDZ LAMA3 LYZ LDLR USH1C SPAST ALG8 MPL CACNB4 FOXA2 C6 AIPL1 PITPNM3 TYMP VHL SBDS ATM STX11 CLCN2 SHROOM3 SMPD1 MTNR1B TCIRG1 CRB1 CPA6 MKKS APOA4 DCTN1 TCOF1 PTPN11 IDH1 AMH HMBS ACSF3 ABCA13 KCNQ1 CC2D2A TERT IGF1R FOXH1 PCSK1 MYO15A PROS1 TNNT2 ABCC8 CLN6 NOTCH3 CLN5 CLN8 TRAF3 SLC26A4 F7 GAN COL2A1 APC ANK1 BCKDHA PYCR1 GLRA1 SDHB TNFRSF1A FOLR1 CP LMNA BTD ADAMTS13 SCN1A SLC2A1 ARSA ATP6V0A4 SCN5A PRPH2 ANO6 EYA1 RPL5 NAGA MCCC2 WRN CPS1 GCK CFI KISS1 COQ8A RPGRIP1L DYSF MLH1 APAF1 BMPR2 IL12RB1 AMPD1 USH2A FUT2 FANCA GJB3 CACNA2D1 ASL OPTN PANK2 RHPN2 TGM1 CRYGC ACE CSF2RB GBE1 MYO5A LPIN2 GNRHR GJB4 NDUFV3 NPHP4 RHO FUT6 SOD1 CFB APOC3 CYP1B1 ABCA1 FGFR1 CPLANE1 AIP PEX26 CPT2 VPS13B POR NDUFB3 POLR3B SLC22A5 CEP152 NCF2 TIMM44 CACNA1A EIF2B1 ATP2B2 CACNA1H FAS IRS1 FRAS1 EXO1 ELAC2 POMGNT1 NDUFS8 IRAK3 HNF1A RBM20 TBX5 EIF2B3 SCNN1A SAR1B TRIP11 MYH11 OBSCN PCNT PCCB TMEM216 ACADVL NPHP3 CNGA3 RP1 CDKN1B COL1A1 ARSB LIF TCN1 COL9A3 SH3TC2 HCRTR2 FKBP6 ABCC6 GAA SIX3 HEXA SETX CHST8 FGG CNGB1 HSD17B3 TGFBI UGT1A1 RUNX1 ACADM PAX9 GPD2 NME1 CACNB2 LAMB2 KRT18 GDF3 FOXC2 RAG2 BRCA2 FBN1 MYH7 ZEB1 NOTCH1 RNF135 POLG HSPG2 TBX20 POLG2 DGUOK KCNQ3 NIPBL NTHL1 PEX10 COL1A2 SIL1 CD3D NDUFB1 PARK7 PEX6 ADGRV1 ACAD9 INVS MED25 NLRP3 TG ACTN4 CNTNAP2 F13A1 ALDH5A1 HNF4A LPL ABCB4 PROP1 NXNL1 CLCN1 VWF GNE OCA2 SLC7A9 NKX2-5 SHBG FUCA1 ZFPM2 JAK3 NBN MYH14 OGG1 APOB IQCB1 C7 CYP7B1 PINK1 PKD2 SLC34A3 FGB CAT ATP13A4 RAPSN PPT1 HGD MMAB LRP5 NPHP1 CUBN DIAPH3 MC1R ATP7B D2HGDH UMOD FECH TMPRSS3 GATA4 TECTA DPYS ACAD8 HBB COL4A2 TPP1 PCCA SIAE ASCC1 PYGL HSPB6 SLC5A1 MYH2 MCHR1 MAP3K1 DNAAF19 C9 PALB2 MKS1 GRIP1 ALDH7A1 F11 SLC4A1 SERPINA10 ERCC4 REN APOE HEXB SMN2 CRELD1 TTC21B ABCG8 COL7A1 AGXT SLC6A3 FOXL2 AGA CDAN1 GJC2 GJA5 PTCD1 MS4A2 PLG CHIT1 SERPINE1 TSC2 LIPI FMO3 MLH3 CYP2D6 APP SLC26A5 ADAM10 PJVK LDLRAP1 MRE11 CASP10 PFKM INSR MET DSG2 MASP1 KIF1B GCKR MYPN SPTA1 ANK2 CHRNB2 RPS19 TBXT TRMU IGHMBP2 NPPA DSP ACADS CXCR1 RET MPO NTF4 KCNH2 TINF2 SERPING1 THBS1 NEK8 FKRP FZD6 DSC2 CAPN3 HOGA1 SERPINA3 MYO1A LIPC PKP2 RGR DPYD B3GLCT CTH PMM2 HFE FAH NAGLU IL36RN PRPH PHKB RYR1 ERCC3 PRKN MMACHC DOK7 F5 ADA CFH TMEM67 POMC FBN2 INHA COL6A2 UPB1 MUTYH ABCA3 KLHL10 PLEC MSR1 TGFBR1 HGSNAT SLC12A1 COL6A3 DNASE1 HBD HP MOCS1 BLM ORC4 FUS SLC12A3 IFT122 KLKB1 PSEN2 ENO3 PDX1 TNNI3 DUOX2 BCO1 CREBBP PSEN1 PRSS56 ACTN2 LAMA2 ENPP1 GDNF NEB KIT FAAH SIX2 CD46 SERPIND1 ITGB2 MSX1 ANO5 CACNA1S NF1 NUBPL PKHD1 WT1 PRF1 CTSC PYGM DNAH5 SERPINA1 SLC19A2 CRYAB PAH LRRK2 FZD4 CRX TGFBR2 MYOC PIGL FOXI1 PTEN CBS FBXO7 PROC PCSK9 THBD TYR SLC4A11 TTN CLCNKB AICDA ACVRL1 IGF1 BARD1 MYH9 GLI3 CDH1 BRCA1 RGS2 SLC17A5 TMC1 MSH6 MYL2 GALNT2 NDUFS2 PRODH PKLR PHYH BEST1 GJA1 GBA1 F12 CYP27A1 IL23R MYBPC3 CDH23 SLC24A2 PPOX EIF2B2 CYP21A2 TSHR AQP4 GALNT12 ALOXE3 HSD11B1 PEX7 MC2R PEX1 CAV3 ASPM FLG GUCA1A CFHR5 ANG COL11A1 MCCC1 CDKN2A GRHPR MAPT APOA1 AIRE ERCC2 TNXB GYS2 CDKN1C CYBRD1 CFTR SLC26A2 BLK SPINK1 BBS2 VCL ACADSB COL11A2 RNASEL RPGRIP1 SCN9A IFT140 RAG1 KCNV2 VSX1 APRT RYR2 CASQ2 SNCB KCNJ10 NTRK1 NHLRC1
Column: pone.0121644.s002.xls-n962_HGMD_Uniprot_GO131-gene
Caption: **S1 Table**  Putative disease-causing mutations in the 962 European individuals when annotating using Human Genetics Mutation Database (HGMD).(XLS)  Click here for additional data file

Paper: PMC4373932
